Paper: PMC11883421
Source: Rummagene, which extracts columns of genes from supplementary tables. Genes are given as human symbols even where the study used another organism, and not in the table's order.

Column: CAM4-14-e70747-s001.docx-1-ASXL2
Genes (22): PIK3CA, GFI1, XBP1, CEBPA, CSNK1A1, NRAS, BTG2, CD28, JAK1, MAX, SH2D1A, KMT2C, EP300, HAX1, BCOR, MYOM2, FBXO11, STAG2, IDH2, PRF1, PTPRD, DNMT3A

Column: CAM4-14-e70747-s001.docx-2-Gene_related
Genes (6): FOXO1, ETV6, KMT2C, RUNX1, BRCA2, KMT2A

Column: CAM4-14-e70747-s001.docx-3-Gene
Genes (37): PHF6, ZRSR2, DNMT3A, SF3B1, FAT1, SH2B3, EZH2, ETV6, NOTCH1, U2AF1, GATA2, MPL, PLCG2, CBL, KMT2D, TP53, TET2, BCORL1, RUNX1, CREBBP, NOTCH4, SRSF2, CSF3R, PRF1, STAG2, NRAS, JAK2, EP300, ATR, RELN, ZMYM3, FAT4, SETD1B, GNB1, SETBP1, TERT, ASXL1
